Paper: PMC6775057
Source: Rummagene, which extracts columns of genes from supplementary tables. Genes are given as human symbols even where the study used another organism, and not in the table's order.

Column: 41598_2019_Article_50511.nxml--Gene
Caption: Green Real Time-PCR master mix (Pars Tous, Iran). Primer details are shown in Table **5**  Sequences of primer pairs used for amplification of the target and reference genes1IL-2ReverseIL-6MUC2CLDN1OCLDNGAPDHβ-Actin
Genes (5): IL2 CLDN1 MUC2 GAPDH IL6
